Source: Rummagene, which extracts columns of genes from supplementary tables. Genes are given as human symbols even where the study used another organism, and not in the table's order.

Genes (182): PRDX3, ARPC2, PGAP1, NCDN, FIS1, YAP1, ACSF2, ADRB1, NOS3, EHD2, ANK3, AMPH, ALDOC, ACOT2, PCCA, PRDX2, LDHA, AKAP1, LPP, GPX1, IDH3A, DKC1, PLCB1, RYR2, NIT2, TMOD2, OTUB1, MYH7, MYH9, AIFM1, TPM1, HUWE1, MYL1, CPT1B, DCTN1, ATF2, VDAC2, ACADM, SYN2, PGK1, ETFA, NSF, DNM1L, DMD, RPN2, DCLK1, ACTB, ACSL1, GRIA2, WASF1, FAS, ACADL, MAP2, ABCD3, OXR1, TNNT2, G6PD, MAP1B, NOS1, ANXA6, BAD, MT-CO1, SP1, CPT1A, TNNI3, PGAM2, MYL3, IRS1, ACLY, IGBP1, AP2A2, GIT1, RAB1A, EDNRA, CAMKV, RIPK3, PYGB, PDK2, PRRC1, RUNX1, PURB, GSTP1, TGM2, TOP1, MECP2, TXNIP, LRP2, GNAQ, MYH6, CRYM, LDHB, PHB1, CAND1, ATP5PD, ANXA4, CPT2, ALDOA, MAP1A, CLIP2, SFXN3, HSPB2, HSPB1, FMR1, SYN1, CREB1, VDAC1, CAV1, SYT1, MYH3, PCLO, CTBP1, SYNJ1, ACTN4, MADD, ANXA2, TRAK2, ETFB, UCHL1, FOXO1, PDX1, SCN5A, PACS1, CRYAB, CRIP2, PGAM1, BSN, RPN1, ZFR, WDR1, RIMS1, RBMX, COX5A, PHB2, ACADS, NEFM, HNRNPK, STIM1, AP2B1, ATP5F1E, CLIC1, UBA1, AKT2, IVD, CNDP2, MYH10, RUFY3, ATP5MG, ECH1, PDIA3, PEBP1, NUP54, MAP4, ARF3, HSDL2, HNRNPC, FKBP4, AGFG1, C1QBP, MAP6, IDH3B, ITPR3, PRDX6, SDHA, CARM1, AKT1, PTBP1, SDHB, JUN, TPM2, ATP5PF, RAN, ALDH2, NUP62, WNK1, CEBPB, HSPB6, PPIB, MAVS, THOP1, CAPZB, ATP5ME, PARK7
Column: 41598_2025_29690_MOESM10_ESM.xlsx-Sheet1-Unnamed_2

Paper: PMC12753757
